Paper: PMC5597459
Source: Rummagene, which extracts columns of genes from supplementary tables. Genes are given as human symbols even where the study used another organism, and not in the table's order.

Column: v1.xml-Table_2-Gene
Genes (7): TP53 PIK3CA MDC1 ERCC5 PIK3R1 PRKAR1A ASXL1
